Paper: PMC12875467
Gene lists read by software from the paper's tables and supplementary files (Rummagene). Names were converted to human gene symbols, whatever the organism studied; row order is not kept.

Column: pone.0342326.s003.pdf-2-Unnamed_0
Genes (6): CDH1 CDH2 CTNNB1 SNAI1 TJP1 VIM
